Paper: PMC4620497
Gene lists read by software from the paper's tables and supplementary files (Rummagene). Names were converted to human gene symbols, whatever the organism studied; row order is not kept.

Column: srep15646.nxml--Kinase_1
Caption: were measured by KINOMEscan kinase binding assays (Ambit Biosciences). The results are presented in **Table 1**  Binding affinities (Kds) of SKLB-677 with FLT3, various FLT3 mutants, and a set of selected kinasesMETFGFR1CDK2BTKDCLK1ERBB2MAST1PAK4PLK2ROCK1TGFBR1
Genes (11): BTK, CDK2, DCLK1, ERBB2, FGFR1, MAST1, MET, PAK4, PLK2, ROCK1, TGFBR1
